Source: Rummagene, which extracts columns of genes from supplementary tables. Genes are given as human symbols even where the study used another organism, and not in the table's order.

Genes (30): ACTG1, ATM, BIRC2, BRAF, CCND1, CYLD, DIS3, DUSP2, FAT3, FGFR3, H1-4, HUWE1, IRF4, KLHL6, KRAS, LTB, MAF, NF1, NFKB2, NRAS, PRDM1, PRKD2, ROBO1, SP140, TENT5C, TP53, TRAF2, TRAF3, ZFHX4, ZNF292
Column: 41408_2024_Article_1053.nxml-Table_1-Present_series

Paper: PMC11059156
